Gene lists read by software from the paper's tables and supplementary files (Rummagene). Names were converted to human gene symbols, whatever the organism studied; row order is not kept.

Genes (63): EIF4G1, FARSB, FBP1, CDCA4, PPFIA4, ACAD11, TM9SF2, MEF2D, PLA2R1, H2AX, MYO1C, LRBA, ESR1, POR, ID3, PRIM2, BMI1, CALU, RAB31, CLIP4, FAXDC2, CYB5A, LPCAT2, ST6GAL1, PRG2, SERPINH1, EXOSC7, RAB5C, MFAP2, ACAA2, PPFIA1, PSMB10, COL6A3, FGFR4, TUSC3, RALGPS1, PTMS, FANCG, IRF4, DIP2B, FABP3, FDPS, STAT1, POSTN, WSB1, IL13RA1, H2AZ2, KDELR3, TRIM33, INPP4B, CKLF, UBA1, ZNF516, TAP1, H2BC21, ID2, SELENBP1, SFTPB, RAB21, NUTF2, TSSK6, MMP11, FADS1
Column: 1471-2407-9-409.nxml--Unnamed_1
Caption: Results are reported in Table **2**  Genes common with main breast cancer genes signaturesGene symbolFGFR4SELENBP1POSTNCALUSERPINH1KDELR3PTMSHIST2H2BETUSC3ZNF516BMI1ACAD11INPP4BESR1ACAA2CYB5ACLIP4AYTL1RALGPS1PSMB10LRBAUBE1FBP1COL6A3TM9SF2TAP1DIP2BTncRNAEIF4G1PRIM2PORFANCGEXOSC7FDPSC5orf4CDCA4H2AFVFABP3CKLFMGC4308FADS1SFTPBPLA2R1FARSBMEF2DNUTF2ID3ID2PRG2H2AFXWSB1TRIM33RAB5CRAB21SSTKST6GAL1IRF4IL13RA1MFAP2STAT1PPFIA1MYO1CPPFIA4RAB31MMP11

Paper: PMC2787533
